Gene lists read by software from the paper's tables and supplementary files (Rummagene). Names were converted to human gene symbols, whatever the organism studied; row order is not kept.

Genes (6): ELANE GAPDH MPO PADI4 PRTN3 REL
Column: 13567_2025_Article_1572.nxml-Table_1-Gene

Paper: PMC12217305
